Source: Rummagene, which extracts columns of genes from supplementary tables. Genes are given as human symbols even where the study used another organism, and not in the table's order.

Genes (1109): AAMDC, AARS1, ACAT2, ACO1, ACTA2, ACTG2, ACTN1, ACTR2, ADAM19, ADAMTS2, ADI1, ADNP, AFAP1, AFF4, AHNAK, AHNAK2, AK1, AKIP1, AKR1B1, AKR1C1, AKR7A2, AKT3, ALDH1L2, ALDOA, ALKAL2, ALPK2, ALPL, ANAPC11, ANGPTL4, ANKRD1, ANKRD11, ANKRD12, ANO10, ANO6, ANTKMT, ANXA3, ANXA4, ANXA8, AP1S1, AP2B1, AP2S1, AP3B1, APOC1, APOE, APRT, AR, ARF5, ARHGAP1, ARHGAP21, ARHGAP23, ARHGAP29, ARHGAP35, ARHGAP5, ARHGEF10, ARHGEF2, ARID5B, ARL6IP4, ARPC1B, ASAP1, ASH1L, ASS1, ATF4, ATF7IP, ATL3, ATOX1, ATP5F1B, ATP5F1D, ATP5F1E, ATP5IF1, ATP5MC1, ATP5MC3, ATP5MF, ATP5MG, ATP5MK, ATP5PF, ATP5PO, ATP6V0B, ATP6V0E1, ATP6V1F, ATRAID, ATXN1, AURKAIP1, B3GAT3, B4GALT1, BAG2, BAX, BBLN, BCAT1, BCLAF1, BGN, BID, BLOC1S1, BLTP1, BMPR2, BPTF, BST2, C11orf96, C19orf53, C1QBP, C1QTNF1, C1orf122, C1orf198, C3, C4BPB, C5orf46, CADM3, CALB2, CALD1, CALM2, CALM3, CALU, CAMSAP2, CAMTA1, CAND1, CANX, CAPG, CARD16, CARHSP1, CAST, CAVIN1, CBX1, CCBE1, CCDC144A, CCDC6, CCDC80, CCDC85B, CCL2, CCN4, CCND1, CCPG1, CCT7, CD14, CD320, CD59, CD63, CD74, CD9, CDC42BPA, CDC42BPB, CDH11, CDH13, CDH2, CDK13, CDK5RAP2, CDK6, CDKN1A, CEMIP, CENPX, CEP170, CFAP97, CFB, CFDP1, CHCHD1, CHCHD10, CHCHD2, CHCHD5, CHD4, CHD9, CHID1, CHMP2A, CIAO2B, CIB1, CIBAR1, CISD1, CKAP5, CKS2, CLIC1, CLIC3, CLIC4, CLIP1, CLSTN1, CLU, CNN1, CNN2, CNPY2, COA3, COL12A1, COL15A1, COL1A1, COL1A2, COL21A1, COL3A1, COL4A1, COL4A2, COL5A1, COL6A1, COL6A2, COL6A3, COL8A1, COMMD1, COMMD4, COMMD6, COMT, COPB1, COPE, COPS2, COPS9, CORO1C, COX14, COX17, COX5B, COX6A1, COX6B1, COX6C, COX7A2, COX7B, COX7C, COX8A, COXFA4, COXFA4L2, CPA4, CPE, CPNE1, CPQ, CPT1A, CRABP2, CREB3L1, CREB3L2, CRIP2, CRISPLD2, CRYBG3, CSGALNACT1, CSGALNACT2, CSNK1A1, CSRP1, CST3, CSTB, CTHRC1, CTNNA1, CTNNAL1, CTSZ, CTTNBP2NL, CUEDC2, CUTA, CUX1, CXCL1, CXCL6, CXCL8, CYB5A, CYBA, CYC1, CYCS, CYGB, CYLD, CYP11A1, CYP1B1, CYSTM1, CZIB, DAAM1, DAD1, DBI, DCN, DCTN1, DCTN4, DCTN6, DCUN1D4, DDHD1, DDOST, DDR2, DDT, DDX17, DDX5, DEF8, DHCR24, DHRS3, DHRS4L2, DHX40, DIRAS3, DIXDC1, DKK1, DNAJB12, DNAJB4, DNAJC10, DNM1L, DNPH1, DOCK1, DPM3, DPP7, DPYSL2, DPYSL3, DSE, DST, DSTN, DUSP1, DUSP23, DUT, DYNLL1, DYNLT1, DYNLT3, EBP, EBPL, ECHS1, EDF1, EDN1, EFNA5, EHD2, EID1, EIF3I, EIF3K, EIF4A1, EIF6, ELK3, ELOB, ELOC, EMC6, EMILIN1, EML4, EMP1, ENO1, EPB41L2, EPHX1, EPRS1, EPS15, ERAP2, ERC1, ERCC6, ERG28, ERRFI1, ETFB, ETS1, EXOC1, EXT1, FAAP20, FAH, FAM3C, FARP1, FASN, FAT1, FBLIM1, FBLN5, FBN1, FBXO32, FBXW5, FCGRT, FDFT1, FDPS, FDX1, FDXR, FEM1B, FER, FERMT2, FGF2, FGFR1, FIBIN, FIS1, FKBP11, FKBP2, FLNA, FLRT3, FMC1, FMO2, FNBP1, FNDC3B, FNDC4, FOXP1, FRMD4A, FST, FSTL1, FSTL3, FTH1, FTL, FUOM, GABARAPL2, GALK1, GALNT1, GALNT10, GARRE1, GATA6, GBP4, GCHFR, GDF15, GDI2, GFUS, GGH, GGT5, GLG1, GLIPR2, GLRX, GNB4, GOLGA8A, GOLGB1, GPAA1, GPC6, GPI, GPRC5A, GRAMD1A, GREM1, GRHPR, GSN, GSR, GSTO1, GSTP1, GTF2A2, GTF2F1, GTF2H5, GTF3C6, GUK1, H1-2, H2AC19, H2AC6, H2AJ, H2AZ1, H3-3A, HACD2, HAGH, HEBP2, HIGD2A, HINT1, HLA-DPA1, HLA-DRA, HLA-DRB1, HMGCS1, HMGN3, HNRNPDL, HNRNPK, HNRNPM, HNRNPU, HOMER3, HOOK3, HOPX, HOXC10, HSBP1, HSBP1L1, HSD17B1, HSD17B10, HSP90B1, HSPA9, HSPB1, HSPB6, HSPE1, HTATIP2, HUWE1, HYCC1, IAH1, IARS1, ICAM1, IDI1, IER3, IFI27, IFI27L2, IGF1R, IGFBP2, IGFBP6, IGFBP7, IL18, IL32, IL6ST, IL7R, INHBA, IPO7, IQGAP1, IRAG1, ISG15, IST1, ITGA11, ITGA3, ITGBL1, ITPA, ITPR1, JAG1, JAGN1, JOSD2, JPT1, JUND, KANK2, KCNK6, KCTD20, KDM1A, KDM5B, KGD4, KIAA1217, KIDINS220, KLF10, KLF2, KLF3, KLF7, KMT2A, KMT2C, KPNA3, KRT10, KRT18, KRT19, KRT7, KRT8, LACTB, LAGE3, LAMA4, LAMC1, LAMTOR2, LAMTOR4, LAMTOR5, LARP1, LARS1, LASP1, LATS2, LBH, LBR, LDLR, LEPROTL1, LGALS1, LIMA1, LIMS1, LIMS2, LMAN2, LMCD1, LMO7, LMOD1, LNPEP, LNPK, LONP1, LOX, LOXL1, LOXL2, LPCAT2, LPP, LRP1, LRPAP1, LRPPRC, LRRC17, LRRFIP1, LSM10, LSM3, LSM4, LSM7, LTA4H, LTBP2, LXN, LY6E, MACF1, MAOA, MAP1B, MAP2K2, MAP4, MARCKSL1, MBNL1, MCU, MDH2, MED13L, MEF2A, METAP1, METTL26, MFAP4, MGAT4B, MGP, MGST1, MGST3, MIA3, MICAL2, MICOS10, MICOS13, MIEN1, MIF, MINDY2, MMP2, MMP23B, MORF4L2, MPG, MPZL1, MRC2, MRPL12, MRPL14, MRPL15, MRPL23, MRPL27, MRPL32, MRPL33, MRPL36, MRPL40, MRPL41, MRPL43, MRPL51, MRPL52, MRPL54, MRPL55, MRPL57, MRPS12, MRPS15, MRPS16, MRPS21, MRPS24, MRPS33, MRPS34, MRPS7, MSMO1, MSRB3, MT-ND4L, MT-ND6, MT1E, MT1F, MT1G, MT1M, MT1X, MT2A, MTHFD1L, MTHFD2, MVB12A, MXRA5, MXRA8, MYADM, MYDGF, MYH10, MYH9, MYL12A, MYL12B, MYL6B, MYL9, MYLK, MYO1B, MYOF, MYSM1, MZT2A, MZT2B, N4BP2L2, NAA38, NANS, NARS1, NAV1, NAV3, NAXE, NBL1, NCKAP1, NCOR1, NCOR2, NDRG1, NDUFA1, NDUFA11, NDUFA12, NDUFA13, NDUFA2, NDUFA3, NDUFA6, NDUFA7, NDUFAB1, NDUFAF3, NDUFAF8, NDUFB1, NDUFB10, NDUFB11, NDUFB2, NDUFB3, NDUFB4, NDUFB6, NDUFB7, NDUFB8, NDUFC1, NDUFC2, NDUFS5, NDUFS6, NDUFS7, NDUFS8, NDUFV2, NECTIN2, NEDD8, NEXN, NFE2L1, NFIB, NFIX, NFKBIA, NHERF2, NIBAN1, NICOL1, NID1, NIN, NINJ1, NIPBL, NKTR, NME1, NME2, NME3, NMT1, NNMT, NOP10, NOTCH2, NREP, NRIP1, NRP1, NRP2, NSG1, NT5DC2, NUAK1, NUDT1, NUFIP2, OAZ1, OCIAD2, OGA, OGT, ORMDL2, OST4, OXTR, P3H2, P4HA1, PAK2, PALLD, PALM2AKAP2, PAM16, PAPPA, PARK7, PARVA, PAWR, PCBD1, PCM1, PCSK7, PDCD4, PDCD5, PDGFRA, PDGFRB, PDK1, PDLIM1, PDLIM3, PDLIM5, PDLIM7, PDXDC1, PEAK1, PEBP1, PERP, PFDN5, PGAM1, PGLS, PGRMC2, PHB1, PHF3, PHGDH, PHLDA2, PHLDB1, PHPT1, PIEZO2, PIGP, PINK1, PITPNB, PKD2, PKDCC, PLAAT3, PLAAT4, PLAT, PLBD2, PLCB4, PLCG2, PLIN3, PLOD1, PLS3, PNKD, POLR2F, POLR2I, POLR2L, POLR3G, PON2, PPA1, PPDPF, PPFIBP1, PPIF, PPME1, PPP1CA, PPP1CB, PPP1R12A, PPP1R14B, PPP1R3C, PPP2CB, PRDX1, PRDX2, PRDX3, PRDX4, PRDX5, PRELID1, PREPL, PRMT1, PRP4K, PRRC2B, PRSS23, PSAP, PSAT1, PSG5, PSMA2, PSMA7, PSMB1, PSMB10, PSMB3, PSMB5, PSMB6, PSMB7, PSMB8, PSMB9, PSMC5, PSMD8, PSME2, PTEN, PTGS1, PTMS, PTPA, PTPN14, PTPRA, PTPRG, PTRHD1, PTS, PTX3, PXDC1, PXDN, PXK, PYCARD, RAB27B, RAB32, RAB3B, RAB5IF, RABAC1, RABGAP1, RAD21, RAI14, RALA, RALGPS2, RAN, RANGAP1, RAP1GDS1, RARRES1, RARRES2, RARS1, RBBP4, RBFOX2, RBM23, RBMX, RBP1, RBX1, REC8, REEP5, RER1, REST, REX1BD, RGS10, RHOC, RHOD, RHOJ, RIF1, RNASEH2C, RNASEK, RNF217, RNF7, RNH1, ROCK2, RPA3, RPAP2, RPL18, RPL22L1, RPL29, RPL36AL, RPL8, RPS10, RPS12, RPS15, RPS19BP1, RPS26, RPS27L, RPS9, RRAD, RSRC2, RUNX2, S100A10, S100A11, S100A13, S100A16, S100A6, SAA1, SACS, SAMM50, SAP18, SARAF, SAT1, SAT2, SCAF11, SCAND1, SCARB1, SCN9A, SDC2, SEC61B, SEC63, SEL1L, SELENOH, SEM1, SEMA3C, SEMA3E, SEMA7A, SEPTIN11, SEPTIN2, SEPTIN7, SERAC1, SERF2, SERPINA5, SERPINB1, SERPINE2, SERPINF1, SERPINH1, SETD2, SETX, SF3B5, SFRP1, SFT2D2, SGK1, SH3BGRL, SH3BGRL3, SH3D19, SH3GLB1, SH3PXD2A, SHOC2, SIPA1L1, SKI, SKIC3, SKIL, SLC12A8, SLC16A1, SLC1A5, SLC25A3, SLC25A39, SLC25A5, SLC2A6, SLC38A1, SLC75A1, SLC7A11, SLC7A2, SLC7A5, SLFN5, SLIRP, SLITRK4, SLMAP, SMC5, SMC6, SMDT1, SMG1, SMIM26, SNCG, SNF8, SNRPE, SNRPG, SNTB2, SNX18, SOCS5, SOD1, SOD2, SORBS2, SOS1, SPARC, SPART, SPATC1L, SPCS1, SPECC1, SPECC1L, SPEN, SPINT1, SPON2, SPTAN1, SPTBN1, SQLE, SRA1, SRGAP1, SRGN, SRI, SRP14, SSBP2, SSBP4, SSR1, SSR2, SSR4, ST13, STAR, STARD5, STC2, STK38, STK38L, STMN1, STUB1, STX12, SUB1, SULF2, SUMO2, SURF1, SVEP1, SYNC, SYNE1, SYNE2, SYNGR1, SYNPO2, SYVN1, TAF10, TAGLN2, TALDO1, TANC1, TANC2, TAOK1, TARS1, TBC1D20, TBL1XR1, TCEA1, TCEAL4, TCF12, TCF7L1, TCF7L2, TEAD1, TES, TGM2, THBS1, THBS2, THY1, TIMM13, TIMM8B, TIMP1, TLE4, TM4SF1, TM9SF3, TMA7, TMBIM4, TMED1, TMEM147, TMEM205, TMEM208, TMEM219, TMEM230, TMEM256, TMEM258, TMEM43, TMEM47, TMEM59, TMEM98, TMSB10, TMSB4X, TNFAIP2, TNFRSF11B, TNFRSF12A, TNS1, TOMM5, TOMM6, TOP2B, TPM1, TPM2, TPM4, TRAF5, TRAM2, TRAPPC1, TRAPPC2L, TRAPPC5, TRIP12, TRIP6, TRMT112, TSC22D3, TSEN34, TSPAN8, TSPO, TSTD1, TTC3, TUBB3, TUFM, TUFT1, TULP4, TXN, TXN2, TXNDC17, TXNIP, TXNL4A, UACA, UBA52, UBAP2L, UBB, UBE2L3, UBE2S, UBL5, UBR5, UBXN8, UCHL3, UGGT2, UGP2, UNC13D, UNC5B, UQCC2, UQCR10, UQCR11, UQCRH, UQCRQ, UROS, VAMP5, VASP, VAT1, VCAM1, VCAN, VCL, VCP, VEGFA, VGLL3, VPS13A, VPS13C, VPS28, WARS1, WDFY1, WDR45B, WDR70, WDR82, WNT4, WWTR1, XAF1, XBP1, XPOT, YARS1, YEATS2, YWHAE, YWHAZ, ZEB1, ZFHX3, ZFP36L1, ZMYM2, ZMYM4, ZNF292, ZNF503, ZNF593, ZNRF1, ZYX
Column: 13048_2025_1837_MOESM1_ESM.xlsx-Table_S3-Table_S3_DEGs_in_women_with_PCOS_compared_to_controls_as_determined_from_scRNA-seq_data

Genes (35): ATF4, CYGB, CYP1B1, ERCC6, GSR, GSTP1, HSPB1, LONP1, MGST1, MSRB3, NDUFA12, NDUFA6, NDUFB4, NDUFS8, NFE2L1, NUDT1, PARK7, PINK1, PON2, PPIF, PPP2CB, PRDX1, PRDX2, PRDX3, PRDX4, PRDX5, PTGS1, PXDN, SETX, SLC7A11, SOD1, SOD2, TXN, TXN2, TXNIP
Column: 13048_2025_1837_MOESM1_ESM.xlsx-Table_S4-Table_S4_DEGs_related_to_oxidative_stress_in_PCOS_women_and_controls_from_scRNA-seq_data

Paper: PMC12628819
